Paper: PMC9556616
Source: Rummagene, which extracts columns of genes from supplementary tables. Genes are given as human symbols even where the study used another organism, and not in the table's order.

Column: 41419_2022_5309_MOESM7_ESM.xlsx-Sheet1-Unnamed_12
Caption: the transcription factors-DNA interactions. By fitting the regulatory hypothesis of GWAS risk allele (Fig. **6**)  Table S6
Genes (6): MYPOP HOXA9 ETS2 IRX2 MYBL1 ZNF655

Column: 41419_2022_5309_MOESM6_ESM.xlsx-Sheet1-Unnamed_12
Caption: and 4 adipocytes-selective SEs regulated genes including C10orf11, TSEN2, MKRN2 and EYA2 (Supplementary Table **S5**)  Table S5
Genes (5): SREBF1 HOXA11 SMAD3 RBPJ GLI2
